Paper: PMC11530487 (part 1 of 2)
Gene lists read by software from the paper's tables and supplementary files (Rummagene). Names were converted to human gene symbols, whatever the organism studied; row order is not kept.

Column: 10238_2024_1512_MOESM1_ESM.xlsx-GSE_9348_DEGs-Gene_Symbol
Genes (1469): A1CF AARS1 ABCA5 ABCA8 ABCB1 ABCB11 ABCC1 ABCD3 ABCE1 ABCG2 ABHD17C ABHD3 ACAA1 ACAA2 ACADM ACADS ACADVL ACBD6 ACD ACOT9 ACSF2 ACSM3 ACTR3B ACVR1C ADAMDEC1 ADAMTS12 ADCY3 ADGRG1 ADGRG7 ADH1A ADH1B ADH1C ADH6 ADIRF ADISSP ADNP ADRA2A ADRM1 ADTRP AEBP1 AGL AGO2 AGR2 AGR3 AGT AHCY AHCYL2 AJUBA AK4 AKAP19 AKAP7 AKR1B10 AKR1C2 AKR1C3 AKR7A3 ALDH1A1 ALKAL2 ALKBH2 AMIGO2 AMN AMOTL2 AMPD1 AMPD2 ANK3 ANKRD40CL ANLN ANO10 ANO5 ANO6 ANOS1 ANPEP ANXA3 AOC1 AOC3 AP3S2 APCDD1 APOBEC3A APOBEC3B APOBR APOLD1 APPL2 AQP11 AQP7 AQP8 AREG ARHGAP42 ARHGAP44 ARID3A ARL14 ARMC10 ARMCX3 ARRDC4 ASAP1 ASAP3 ASB9 ASCL2 ASF1B ASPM ASXL1 ATAD2 ATG4A ATIC ATP2A3 ATP2B1 ATP6V0D1 ATP8A1 ATP8B1 ATRX AUNIP AURKA AXIN2 AZGP1 B3GALT5 B3GNT6 B3GNT7 B4GALNT2 BACE2 BCAR3 BCAS1 BCHE BCL2L12 BCL2L15 BDKRB1 BEST2 BEST4 BEX4 BGN BHLHE40 BID BIRC5 BLM BLNK BMAL1 BMAL2 BMP2 BMP3 BMP5 BNIP3 BOK BOP1 BRCA2 BRD3OS BRINP3 BRIX1 BSG BST1 BTBD3 BTNL3 BTNL8 BUB1B BYSL C11orf86 C16orf54 C19orf33 C1orf115 C1orf198 C1orf210 C2 C2CD4A C3orf70 C5orf34 C6orf136 C9orf152 CA1 CA12 CA2 CA4 CA7 CAB39 CAB39L CALU CAMK2D CAMSAP2 CAPN5 CAPN9 CASP1 CASP5 CASP7 CBFB CBX3 CBX4 CCDC59 CCDC68 CCDC86 CCL14 CCL15 CCL19 CCL20 CCL23 CCL28 CCL3 CCL5 CCN1 CCN2 CCNA2 CCNB1 CCND1 CCNDBP1 CCNE2 CCNYL1 CCT2 CCT3 CCT6A CD14 CD163L1 CD177 CD1D CD36 CD52 CD81 CDA CDC20 CDC25A CDC25B CDC42EP5 CDC42SE2 CDC45 CDC6 CDCA3 CDCA4 CDCA5 CDCA7 CDH11 CDH3 CDHR2 CDHR5 CDK1 CDK3 CDK4 CDKN1A CDKN2B CDKN3 CEACAM1 CEACAM7 CEBPB CEL CEMIP CENPA CENPF CENPH CENPN CENPW CEP55 CEP72 CES2 CES3 CETN2 CFAP263 CFD CFH CFI CGN CHEK1 CHEK2 CHGA CHI3L1 CHN1 CHP1 CHP2 CHRDL1 CHST5 CHSY1 CHTF18 CIBAR1 CIDEB CIDEC CIPC CITED2 CKAP2L CKAP5 CKB CKMT1A CKMT2 CKS1B CKS2 CLCA1 CLCA4 CLDN1 CLDN2 CLDN23 CLDN7 CLDN8 CLEC3B CLIC5 CLIC6 CLMN CLRN3 CMSS1 CMTM8 CNGA1 CNNM2 CNNM4 CNPY3 CNTN3 CNTN4 COL10A1 COL11A1 COL12A1 COL17A1 COL1A1 COL1A2 COL4A1 COL4A2 COL5A1 COL5A2 COL6A3 COL8A1 COL9A3 COLEC12 COPRS CORO2A COXFA4L3 CPM CPNE1 CPNE5 CPNE8 CPSF3 CPT2 CRACD CRIP1 CRIPTO CRISPLD1 CSE1L CSGALNACT1 CST1 CSTF1 CTH CTHRC1 CTNNBL1 CTPS1 CTPS2 CTSE CTSH CTSK CTSS CTSV CTTNBP2 CWH43 CXCL1 CXCL10 CXCL11 CXCL12 CXCL13 CXCL16 CXCL2 CXCL3 CXCL5 CXCL6 CXCL8 CXCL9 CXXC5 CYBRD1 CYP2C18 CYP4F12 CYP4X1 CYSTM1 CYTIP DACH1 DARS1 DBF4 DDIAS DDIT4 DDX21 DDX27 DDX39A DDX60 DEFB1 DENND2A DENND5A DEPDC1B DGAT2 DGKA DHCR7 DHRS1 DHRS11 DHRS9 DKC1 DLGAP5 DNA2 DNAAF5 DNAI4 DNASE1L3 DNMT1 DNMT3B DNTTIP1 DOCK11 DONSON DPEP1 DPP10 DPP4 DQX1 DRAM1 DSC2 DSCC1 DSN1 DTL DUOX2 DUSP10 DUSP14 DUSP4 DYNLT2B E2F3 E2F5 E2F6 E2F7 EAPP EBNA1BP2 ECI2 ECT2 EDIL3 EDN3 EDNRA EDNRB EGFL6 EGLN3 EGR1 EGR3 EHHADH EIF2S2 EIF4E3 EIF4EBP1 EIF5B ELOVL6 EMP1 ENC1 ENDOD1 ENPP2 ENPP3 ENTPD5 EPAS1 EPB41L3 EPDR1 EPHA2 EPHB2 EPHB3 EPHX2 EPHX4 ERCC6L EREG ERLN ERP27 ETFA ETFDH ETHE1 ETNK1 ETV4 EVA1A EVI2A EVI2B EXO1 EXOSC5 EXOSC8 EZH2 F2RL1 FABP1 FABP2 FAM107B FAM110C FAM162A FAM216A FAM217B FAM3D FAM89A FANCI FAP FARP1 FAS FBL FBN1 FBXO45 FBXO5 FCGBP FCGR3A FCGR3B FDCSP FEN1 FERMT1 FFAR4 FGD4 FGFBP1 FGL2 FHL1 FIBIN FIGNL1 FIRRM FJX1 FKBP10 FKBP1B FLVCR1 FMNL2 FMO4 FMO5 FN1 FNDC1 FNIP2 FOS FOXA1 FOXA2 FOXM1 FOXQ1 FREM2 FRMD3 FTH1 FTSJ1 FUCA1 FXYD3 FXYD5 FZD3 G0S2 G6PD GABRE GAL GALNT12 GALNT6 GALNT7 GAREM1 GAS2 GBA3 GBP3 GCG GCNT2 GCNT3 GDA GDF15 GDPD2 GDPD3 GDPD5 GEM GEMIN5 GFUS GGCT GGT6 GHITM GHR GIMAP6 GIMAP7 GINS1 GJB2 GLA GLIPR2 GLO1 GLTP GNA11 GNA13 GNAI1 GNE GNG12 GNG4 GNL3L GNPDA1 GON7 GOT1 GPA33 GPALPP1 GPC4 GPCPD1 GPD1L GPR143 GPR15LG GPR18 GPSM2 GPT2 GPX3 GPX8 GRAMD1C GRAMD2A GRAMD2B GREM2 GRHL1 GRINA GSKIP GSTM4 GSTZ1 GTF2IRD1 GTF3A GUCA2A GUCA2B GUCY1B1 GZMA GZMB H1-2 H2AC6 H2BC5 HADH HADHB HAPLN1 HAUS6 HAVCR1 HEATR5A HECTD3 HELLS HENMT1 HEPACAM2 HES6 HGD HHLA2 HIBCH HIGD1A HILPDA HJURP HMGCS2 HMMR HMOX1 HNF4G HOMER1 HOXA5 HOXB13 HPGD HPGDS HPSE HRCT1 HS6ST2 HSBP1L1 HSD11B2 HSD17B11 HSD17B2 HSD3B2 HSP90AB1 HSPB3 HSPH1 HTRA1 IARS1 IER2 IER3 IFI6 IFITM1 IFITM2 IFITM3 IFRD2 IGF2 IGH IGK IGLL5 IL10RB IL15 IL18 IL1R2 IL6R IMPA1 IMPA2 INHBA INSIG1 INSL5 INTS13 INTS6L IPO5 IPO7 IQGAP2 IRAG2 IRAK1BP1 IRS2 ISG20 ISLR ISX ITGA2 ITLN1 ITM2A ITM2C ITPKA JADE3 JAG2 JAM2 JCHAIN JPH1 JUN KAT2B KBTBD11 KBTBD6 KCNE3 KCNJ2 KCTD12 KCTD14 KCTD20 KCTD9 KDM2B KIAA1549 KIF11 KIF13B KIF14 KIF15 KIF18A KIF18B KIF20A KIF2C KIF3A KIF4A KIT KITLG KLF4 KLF7 KLRB1 KPNA2 KRCC1 KRT12 KRT20 KRT23 KRT80 LAGE3 LAMA1 LAPTM4B LCN2 LDHB LDHD LDLRAD3 LEAP2 LGALS2 LGALS4 LGR5 LHFPL2 LIG1 LIMA1 LIPG LIPH LITAF LMNB1 LMNB2 LOC100652777 LONP1 LOXL1 LPAR1 LPCAT1 LPGAT1 LRP11 LRP8 LRRC19 LRRC31 LRRC66 LRRC75A LRRC8E LSM5 LSM7 LXN LY6E LY6G6D LYAR LYPD8 LYRM4 LYSET LZTS3 MACC1 MACIR MAD2L1 MAD2L2 MAFF MAGED2 MALL MAMDC2 MAN1A1 MANEAL MAOA MAP2K6 MAP3K20 MAP7D2 MASTL MATCAP2 MBOAT1 MCM10 MCM2 MCM3 MCM4 MCM7 MCOLN2 ME2 MELK MEP1A MEP1B MET MFAP2 MGAT4A MGLL MIER3 MIF MIMS2 MKI67 MME MMP1 MMP10 MMP12 MMP28 MMP3 MMP7 MND1 MOB3B MOGAT2 MORC4 MPEG1 MPND MPZL2 MRGBP MRPL17 MRPS17 MRTO4 MS4A1 MS4A12 MS4A8 MSANTD3 MSH2 MT1E MT1F MT1G MT1H MT1HL1 MT1M MT1X MT2A MTCL1 MTERF3 MTFR2 MTHFD2 MTM1 MTMR11 MTUS1 MUC12 MUC2 MUC4 MXD1 MXI1 MYBL2 MYC MYL6B MYO1A MYOT MYZAP MZB1 MZT1 NAA10 NAA16 NAA20 NAA25 NAAA NANP NAP1L1 NAP1L2 NAT1 NAT10 NAT2 NCAPD2 NCAPD3 NCAPG NCAPG2 NCAPH NCOA4 NCR3LG1 NDC80 NDN NDRG1 NDRG2 NDUFAF2 NEBL NECTIN3 NEDD4 NEDD4L NEK2 NELFCD NEMP1 NEURL1B NFAT5 NFE2L3 NHEJ1 NHERF1 NHERF4 NIT2 NKD1 NKD2 NKRF NKX2-3 NME1 NMU NOB1 NOC3L NOD2 NOLC1 NOP14 NOP2 NOP58 NOSTRIN NPM1 NPM3 NPTX2 NPY NPY1R NR1H4 NR3C1 NR3C2 NR4A2 NR5A2 NRARP NSDHL NT5C3B NTAQ1 NUDCD1 NUDT1 NUDT6 NUF2 NUFIP1 NUP155 NUP35 NUSAP1 NXPE1 NXPE4 NXT1 OAS1 OASL ODAM ODC1 OGN OIP5 OLFML2B OPN3 ORC6 OSBPL1A OSBPL3 OTC OTUD6B P2RX4 P2RY1 P2RY14 PACC1 PADI2 PAFAH1B3 PAFAH2 PAG1 PAICS PAK1IP1 PALB2 PALD1 PALS1 PANK3 PAPSS2 PAQR5 PAQR8 PARM1 PAXIP1 PBK PBLD PCDHB14 PCK1 PCP4 PCSK9 PDCD2L PDE3A PDE6A PDE8A PDE9A PDGFD PDGFRB PDK4 PDP1 PDRG1 PDZK1 PEA15 PEX11A PFDN2 PFKFB3 PGAP4 PGCKA1 PGGT1B PGM1 PHF13 PHF19 PHGDH PHGR1 PHLDA1 PHLPP2 PIBF1 PIERCE2 PIGR PIGU PIGZ PINK1 PIPOX PJA1 PJA2 PKIB PKP2 PLA2G2A PLA2G4A PLAAT2 PLAAT4 PLAC8 PLAGL2 PLAT PLAU PLCB1 PLCB4 PLCD1 PLCD3 PLCE1 PLCL2 PLD1 PLEKHA2 PLEKHG4 PLEKHH1 PLGRKT PLK1 PLOD2 PLOD3 PLP1 PLPP1 PLS1 PLS3 PLSCR4 PLTP PMAIP1 PMEPA1 PNPT1 PODXL POGLUT2 POLA1 POLD2 POLD4 POLE2 POLR1C POLR1D POLR1F POLR1G POM121C POMZP3 POP1 POT1 POU2AF3 PPARG PPAT PPIL1 PPL PPM1H PPP1R14B PPP1R14D PPP1R36 PPP2R3A PPRC1 PPT1 PRAC1 PRC1 PRDX4 PRDX6 PRIM1 PRIMA1 PRKACB PRKAR2B PRKG2 PRMT3 PROCR PROSER1 PROX1 PRPF4 PRPF6 PRPS1 PRRX1 PRSS12 PRXL2C PSAT1 PSD3 PSMA7 PSME4 PSMG1 PSPH PSTPIP2 PTGDR PTGER2 PTGER4 PTGS2 PTP4A3 PTPRH PTPRR PTTG1 PUS1 PUS7 PXMP2 PYY QPCT QPRT RAB15 RAB27A RAB31 RACGAP1 RAD51AP1 RAD54B RAD54L RAPGEFL1 RARRES1 RASSF10 RASSF6 RBKS RBM28 RBM47 RCAN2 RCN1 REEP1 REEP6 REG1A REG1B RELL1 RETSAT RFC2 RFC3 RFC4 RFK RFWD3 RGS1 RHBDF2 RHBDL2 RHOBTB1 RHOF RHOU RIIAD1 RIOK3 RIPK2 RLIG1 RLIM RNASEH2A RNASEL RNF125 RNF138 RNF183 RNF186 RNF24 RNF43 ROBO1 RPAP3 RPF2 RPL22L1 RPN2 RPP40 RRM2 RRP15 RRP9 RRS1 RSAD2 RSRC1 RUBCNL RUMY1 RUNDC3B RUVBL1 S100A11 S100A14 S100A2 S100A8 S100A9 S100P SACK1D SACS SAMD13 SAMD9 SAPCD2 SCARA5 SCD SCGB2A1 SCIN SCML1 SCN7A SCNN1B SCP2 SCRN1 SCUBE2 SECTM1 SELENBP1 SELENOP SEMA6A SEMA6D SERPINE2 SERPINH1 SESN1 SESTD1 SETBP1 SFRP2 SFRP4 SFTA2 SFXN3 SGK1 SGK2 SGO2 SGPP1 SH3BGRL2 SHCBP1 SHISA2 SHMT2 SHROOM2 SI SIDT1 SIK1 SINHCAF SKA3 SKP2 SLAMF7 SLC12A2 SLC12A8 SLC16A1 SLC16A14 SLC16A4 SLC16A9 SLC17A4 SLC19A2 SLC1A1 SLC22A4 SLC22A5 SLC23A1 SLC25A20 SLC25A32 SLC25A34 SLC26A2 SLC26A3 SLC27A2 SLC28A2 SLC29A1 SLC30A10 SLC35A1 SLC35A3 SLC35D1 SLC35D3 SLC35G1 SLC36A1 SLC37A2 SLC38A4 SLC38A5 SLC39A10 SLC39A6 SLC3A1 SLC3A2 SLC41A2 SLC44A4 SLC46A3 SLC4A2 SLC4A4 SLC51A SLC51B SLC52A2 SLC5A6 SLC60A1 SLC67A1 SLC6A14 SLC6A6 SLC7A11 SLC7A5 SLC7A6 SLC9A2 SLC9A3 SLCO1B3 SLCO2A1 SLCO4A1 SLITRK6 SMARCC1 SMIM14 SMIM24 SMIM31 SMIM5 SMPDL3A SMYD3 SNRPB SNRPF SNTB1 SNX10 SOCS2 SOCS6 SORD SOSTDC1 SOWAHA SOX4 SOX9 SPARC SPARCL1 SPC25 SPDL1 SPIB SPIN4 SPINK2 SPINK5 SPMIP4 SPOCK1 SPON1 SPP1 SPPL2A SPRY4 SQLE SQOR SRI SRM SRPX SRPX2 SSB SST SSX2IP ST6GALNAC1 ST6GALNAC6 STAP2 STC1 STC2 STIL STMN2 STRADB STX12 STX19 STXBP1 STYK1 SUCLG2 SUGCT SULF1 SULT1A1 SULT1A2 SULT1B1 SUV39H1 SVOPL SYNC SYNE3 SYTL2 TAC1 TACC3 TAF1A TARP TBC1D24 TCEAL4 TCFL5 TDP2 TEAD4 TENT5C TESC TEX11 TEX30 TFCP2L1 TGFA TGFBI TGIF2 THBS2 THEM6 THRB THY1 TIMP1 TIMP3 TINAG TIPIN TJP3 TKT TLCD2 TLCD3A TLCD4 TLR3 TM9SF4 TMC4 TMCC3 TMED6 TMEM100 TMEM140 TMEM158 TMEM170B TMEM171 TMEM185B TMEM220 TMEM231 TMEM238L TMEM37 TMEM41A TMEM45B TMEM54 TMEM68 TMEM72 TMEM9 TMEM97 TMEM9B TMPRSS2 TMPRSS3 TMT1B TMTC4 TNFAIP6 TNFRSF11A TNFRSF12A TNFRSF17 TNFSF10 TNFSF15 TOMM34 TOP2A TOX TP53I3 TP53INP2 TP53RK TPD52L1 TPD52L2 TPX2 TRANK1 TRHDE TRIB3 TRIM28 TRIM29 TRIM59 TRIP13 TRIP6 TRMT112 TRMT6 TRPM4 TRPM6 TRRAP TSPAN1 TSPAN5 TSPAN7 TST TTC22 TTI1 TTK TTLL6 TUBA4A TUBAL3 TUBG1 TWIST1 TXLNG TXNIP UBE2C UBE2S UBE2T UBFD1 UBXN7 UCHL3 UGDH UGP2 UGT1A1 UGT2A3 UGT2B17 UGT2B28 UHRF1 UNC5CL UQCR10 URB2 USP11 UTP14A UTP20 UTP25 UTP4 VAMP8 VCAN VEGFA VILL VIPR1 VLDLR VMP1 VPS4B VSIG2 VSNL1 VSTM2A VWA5A WDR43 WDR77 WFS1 WNT2 WNT5A WSB2 WT1 XDH XK XPO4 XPO5 XPOT YAE1 YTHDF1 ZBTB7C ZC3H12D ZDHHC9 ZFP3 ZG16 ZMYND19 ZNF121 ZNF239 ZNF275 ZNF280C ZNF281 ZNF367 ZNF514 ZNF575 ZNF593 ZNRF3 ZSWIM6 ZWILCH

Column: 10238_2024_1512_MOESM1_ESM.xlsx-GSE_41328_DEGs-Gene_Symbol
Genes (798): A1CF ABCG2 ABHD3 ACADS ACADVL ACSF2 ACVR1C ADA ADAM12 ADAMTS12 ADAMTS2 ADGRL4 ADH1A ADH1B ADH1C ADH6 ADTRP AEBP1 AGR2 AGT AGTR1 AHCYL2 AIFM3 AJUBA AK4 AKAP19 AKR1B10 AKR7A3 ALDH6A1 AMIGO2 AMOTL2 AMPD1 AMT ANG ANGPTL1 ANLN ANO10 ANO5 ANOS1 ANPEP ANXA9 APCDD1 APOBR APOC1 APOL1 APPL2 AQP8 ARHGAP44 ARID3A ARL14 ARL4C ARMC10 ARRDC4 ASAP3 ASCL2 ASPA ASRGL1 ATG4A ATP1A2 ATP5IF1 ATP6V1F AXIN2 AZGP1 B3GALT5 BAMBI BCAR3 BCAS1 BCHE BCL2A1 BCO1 BEST4 BEX1 BGN BICDL2 BID BLACAT1 BLNK BMAL2 BMP2 BMP4 BMX BRINP3 C11orf71 C11orf86 C16orf89 C1orf210 C2CD4A C3orf80 C5orf46 C6orf136 C9orf152 CA1 CA12 CA2 CA4 CA7 CA9 CAMSAP2 CAPG CAPN8 CAPN9 CARD6 CASP6 CASP7 CAVIN2 CCDC68 CCL14 CCL15 CCL28 CCL4 CCN4 CCND1 CCNYL1 CD177 CD46 CDC25B CDCA4 CDH11 CDH19 CDH3 CDHR2 CDHR5 CDKN2A CDR2L CEACAM1 CEACAM7 CEBPB CEMIP CEP72 CES2 CES3 CFI CGN CHGA CHGB CHI3L1 CHP1 CHP2 CHRDL1 CHST5 CHSY3 CIDEB CIDEC CITED2 CKMT1A CKS2 CLCA4 CLDN1 CLDN2 CLDN23 CLDN7 CLEC11A CLEC3B CLEC5A CLIC3 CLMN CLU CNNM2 CNNM4 CNTN3 COL10A1 COL11A1 COL12A1 COL16A1 COL1A1 COL1A2 COL3A1 COL4A1 COL5A1 COL5A2 COL8A1 COL9A3 COMP COXFA4L3 CP CPM CPNE1 CPNE5 CPT2 CPXM1 CRABP2 CRIPTO CSGALNACT1 CST1 CST2 CST4 CTHRC1 CTSH CTSK CTTNBP2 CWH43 CXCL1 CXCL10 CXCL11 CXCL16 CXCL3 CXCL5 CXCL6 CXCL8 CYP2S1 CYP4X1 DACH1 DACT1 DECR1 DENND2A DHRS1 DHRS11 DHRS9 DISP2 DMKN DNASE1L3 DNM1 DPEP1 DPP10 DPT DQX1 DRAM1 DSC2 DUSP10 DUSP14 DUSP2 DUSP4 E2F5 E2F6 ECI2 ECM1 ECRG4 EDAR EDN3 EDNRA EGFL6 EGLN3 EHHADH EIF4E3 EIF5A2 ELAPOR1 ELOVL6 ENC1 ENDOD1 ENOSF1 ENPP3 ENTPD5 ENTREP2 EPB41L3 EPDR1 EPHA2 EPHB1 EPHX2 EPHX4 EREG ESM1 ETFDH ETHE1 ETV4 EVA1A EXOSC5 EYA2 FABP1 FABP5 FAM107A FAM149A FAM217B FAM3D FAM89A FAP FAS FBN1 FGF19 FGFBP1 FHL1 FIGNL1 FJX1 FKBP14 FLNB FNDC1 FOSL1 FOXD1 FOXD2 FOXQ1 FSCN1 FUT1 FXYD1 FXYD3 FXYD5 FZD5 GALM GALNT12 GALNT6 GAS2 GBA2 GBA3 GCG GCNT2 GCNT3 GDPD2 GDPD3 GGT6 GIMAP2 GLIPR2 GLTP GNA11 GNE GNG4 GNPDA1 GPA33 GPALPP1 GPD1L GPM6B GPR137B GPR15LG GPT GPX7 GREM2 GRHL1 GRHL3 GRINA GSTM4 GSTZ1 GTF2IRD1 GTF3A GUCA2A GUCA2B H1-2 HADH HAPLN1 HBB HES4 HHLA2 HIBCH HIGD1A HILPDA HMGCL HMGCS1 HMGCS2 HOMER1 HPGD HPGDS HRCT1 HSBP1L1 HSD11B2 HSD17B11 HSD17B2 HSPA2 HSPB6 HSPH1 IER5L IFI44 IFI6 IFITM1 IFITM2 IFITM3 IGDCC4 IGF2BP3 IL18 IL1B IL1R2 IL24 IL33 IL6R IMPA2 INHBA INHBB INSM1 IRAG2 ISG15 ISLR ITGA2 ITGBL1 ITM2A ITM2C JADE3 JAG2 KBTBD11 KCTD9 KIAA1549 KLF4 KLHL13 KLK10 KRCC1 KRT20 KRT23 KRT24 KRT80 LAIR2 LAMA1 LAMC2 LAMP3 LBH LCN2 LDHD LDLRAD3 LEF1 LEMD1 LGALS2 LGALS4 LGR5 LGR6 LIAS LIMA1 LIPH LOC100652777 LOX LPAR1 LRP8 LRRC19 LRRC31 LRRC66 LRRC75A LRRC8E LTBP2 LUM LXN LY6E LY6G6D LYVE1 MACC1 MACIR MAD2L2 MAL MALL MAMDC2 MAOA MATCAP2 MBOAT1 MDK ME2 MEP1B MET MFAP2 MGAT4A MME MMP1 MMP10 MMP11 MMP12 MMP14 MMP28 MMP3 MMP7 MMUT MOGAT2 MRGBP MS4A12 MSANTD3 MSLN MSX1 MSX2 MT1E MT1H MTM1 MUC4 MUC5B MUSTN1 MXI1 MXRA5 MXRA8 MYC MYEOV MYO1A MYOT NAAA NANP NAP1L2 NAT1 NAT2 NDP NEBL NEDD4L NEU4 NFAT5 NFE2L3 NID2 NKD1 NKD2 NOC3L NOX4 NPY1R NR1H4 NR3C2 NR5A2 NT5C3B NTAQ1 NUDCD1 NXPE1 NXPE4 NXT1 OGN OLFML2B OLR1 OSBPL3 OTC OXCT1 P2RY1 P2RY14 P3H1 PADI2 PAG1 PALD1 PAPSS2 PAQR5 PAQR8 PARM1 PCDH17 PCDHB14 PCK1 PDE6A PDGFC PDGFRB PDP1 PDPN PDSS2 PDZK1IP1 PEA15 PGCKA1 PGM1 PHACTR3 PHLDA1 PHLDA3 PHLPP2 PIBF1 PIERCE2 PIGZ PITX1 PKIB PLA2G7 PLAAT3 PLAC8 PLAU PLAUR PLCD1 PLEKHH1 PLP1 PLPP1 PLPP4 PLPPR4 PLS3 PMAIP1 PMEPA1 PODXL POGLUT2 POLR1D POSTN PPAT PPM1H PPP1R14D PPP1R35 PPP2R3A PRAP1 PRDX6 PRIMA1 PRKACB PRKAR2B PRKCD PROSER1 PROX1 PRPH PRR7 PRRX1 PRSS23 PSTPIP2 PTGDR PTGS1 PTGS2 PTP4A3 PTPN12 PTPRH PTPRR PTPRZ1 PUS7 PXDN PYY QPCT RAB26 RAB27A RAD54B RAI14 RAPGEFL1 RASSF10 RCAN2 RCN1 REG1A REG3A RERGL RETSAT RHBDF2 RHBDL2 RLIG1 RNF125 RNF43 RNPEP ROBO1 RPS6KA1 RTN1 RUNDC3B S100A11 S100A14 S100A2 S100A9 SACS SAMD13 SBSPON SCARA5 SCGN SCIN SCN7A SCNN1B SCO1 SCRN1 SCUBE2 SDHA SELE SELENBP1 SEMA6A SERPINA6 SERPINE1 SERPINE2 SERPINH1 SERPINI1 SETBP1 SFRP1 SFRP4 SFTA2 SFXN3 SGK1 SGK2 SH3BGRL2 SHD SHISA2 SIDT1 SIGLEC15 SINHCAF SKAP1 SLC16A4 SLC16A9 SLC17A5 SLC19A2 SLC23A1 SLC25A34 SLC26A2 SLC26A3 SLC27A2 SLC2A1 SLC2A12 SLC30A10 SLC35D1 SLC38A4 SLC39A10 SLC3A2 SLC41A2 SLC44A4 SLC4A2 SLC4A4 SLC51A SLC51B SLC5A1 SLC5A6 SLC7A11 SLC7A5 SLC7A7 SLC9A2 SMAP1 SMIM14 SMIM31 SMKR1 SNTB1 SNX10 SORD SOX9 SP5 SPARC SPIB SPINK2 SPINK5 SPMIP4 SPOCK1 SPP1 SPPL2A SPRY4 SQOR SRI SRPX SRPX2 SST ST6GALNAC1 STAP2 STARD5 STC1 STC2 STMN2 STX19 STYK1 SUCLG2 SULF1 SULT1A1 SULT1A2 SULT1B1 SULT2B1 SYNDIG1 TACSTD2 TAF1A TCFL5 TCN1 TDO2 TDP2 TEAD4 TENT5C TESC TEX11 TEX30 TGFBI TGIF2 THBS2 THRB THY1 TIMP1 TIMP3 TINAG TJP3 TLCD2 TLCD4 TMCC3 TMEM100 TMEM154 TMEM158 TMEM171 TMEM220 TMEM243 TMEM35A TMEM54 TMEM61 TMEM72 TMEM9 TMPRSS3 TNFAIP6 TNFRSF10B TNFRSF11A TNFRSF11B TNFRSF12A TNFRSF17 TNFSF11 TNFSF15 TNFSF4 TNS4 TOX TP53INP2 TPD52 TPD52L2 TPK1 TPX2 TREM1 TRHDE TRIB3 TRIM22 TRIM59 TRIP6 TRPM4 TRPM6 TSPAN1 TSPAN5 TSPAN7 TST TTLL6 TTYH3 TUBAL3 TWIST1 UBAC2 UBE2C UBE2S UGDH UGT1A1 UGT2A3 UGT2B15 UGT2B17 UHRF1 ULBP2 UNC5CL UQCRC1 VCAN VILL VIPR1 VSIG2 VSNL1 VWA5A WIPI1 WNT2 WNT5A XDH ZBED8 ZBTB7C ZFP3 ZNF239 ZNF267 ZNF280C ZNF532 ZNF575 ZNF697 ZNF703 ZNRF3

Column: 10238_2024_1512_MOESM1_ESM.xlsx-GSE_41657_DEGs-Gene_Symbol
Genes (1831): A1CF A2M A4GALT ABCA5 ABCA8 ABCB1 ABCB6 ABCC1 ABCG2 ABHD3 ABHD5 ACAA1 ACAA2 ACADM ACADS ACAT1 ACIN1 ACO2 ACOT1 ACP5 ACSF2 ACSM1 ACTA2 ACTG2 ACVRL1 ADAM28 ADAMDEC1 ADAP2 ADCY3 ADGRG1 ADGRL3 ADH1A ADH1C ADH5 ADORA3 ADRA2C ADRB2 ADTRP AEN AGA AGAP4 AGMAT AGO2 AGR2 AGR3 AGT AHCY AHCYL2 AIF1 AIFM3 AJUBA AKAP19 AKAP7 AKR1B1 AKR1B10 AKR1C3 ALDH1A1 ALDH1B1 ALDH4A1 ALDOB ALKAL2 ALOX5AP AMOTL2 AMPD1 ANG ANGPTL4 ANKRD35 ANLN ANO5 ANO9 ANPEP ANXA13 ANXA2R AOC3 AP3S2 AP5M1 APBB1IP APCDD1 APOBEC1 APOBEC3B APOBEC3C APOBEC3F APOBR APOC1 APOE APOH APOLD1 APPL2 AQP1 AQP11 AQP8 AREG ARG2 ARHGAP15 ARHGAP25 ARHGAP44 ARHGEF35 ARID3A ARL14 ARMCX2 ARRDC4 ASAP3 ASB2 ASB9 ASCC3 ASCL2 ASGR1 ASIC1 ASNS ASPG ASPHD1 ASPM ASPN ATAD3A ATIC ATL1 ATOSA ATP11A ATP1A2 ATP1B3 ATP2A3 ATP5F1A ATP5PF ATP5PO ATP6V0D2 ATP6V1D ATP6V1E1 ATP8B4 ATR ATXN3L AURKA AXIN2 AXL AZGP1 B3GALT4 B3GALT5 B3GNT2 B3GNT7 B4GALNT4 BAD BCAP29 BCAR3 BCAS1 BCHE BCL10 BCL2 BCL2L12 BDKRB1 BEND5 BEST2 BEX1 BEX2 BEX4 BFSP1 BHLHE40 BHLHE41 BIN2 BIRC2 BIRC5 BKGD BMAL1 BMAL2 BMP2 BMP4 BMP7 BMX BOP1 BRAT1 BRCA1 BST1 BTK BTLA BTNL3 BTNL8 BUB1 BUB1B BYSL C11orf86 C16orf89 C18orf32 C19orf33 C1QA C1QB C1QC C1QTNF12 C1R C1S C1orf115 C1orf21 C1orf210 C1orf54 C4BPA C4BPB C4orf33 C6orf132 CA1 CA12 CA2 CA4 CA7 CA9 CAB39 CABP7 CACFD1 CAD CALCOCO2 CALHM2 CALHM6 CALM1 CALML4 CAMK2N1 CAPN13 CAPN2 CAPN9 CAPZA1 CARD14 CASD1 CASP7 CAV1 CBFA2T3 CBX7 CCDC66 CCDC68 CCDC85B CCDC86 CCL13 CCL14 CCL18 CCL19 CCL20 CCL23 CCL28 CCL3L3 CCL5 CCL8 CCNB1 CCND2 CCNDBP1 CCNE1 CCNO CCNYL1 CCPG1 CCR2 CCR5 CCR7 CCT3 CCT6A CD14 CD160 CD163 CD163L1 CD164 CD177 CD1C CD1D CD2 CD247 CD27 CD28 CD300A CD302 CD33 CD36 CD38 CD3D CD3G CD44 CD48 CD52 CD53 CD68 CD69 CD74 CD79A CD79B CD86 CD8A CD96 CDC20 CDC25A CDC25B CDC42EP3 CDC42SE2 CDC45 CDC6 CDCA2 CDCA3 CDCA5 CDCA7 CDCA8 CDH3 CDHR2 CDHR5 CDK1 CDK4 CDKN2B CDT1 CEACAM1 CEACAM6 CEACAM7 CELA3B CELSR3 CEMIP CENPA CENPF CENPN CENPP CENPW CEP250 CEP55 CEP72 CES2 CES3 CFAP92 CFB CFD CFH CFHR3 CFL2 CFP CGB1 CGREF1 CGRRF1 CHAF1A CHAF1B CHCHD6 CHEK1 CHEK2 CHGA CHGB CHI3L1 CHMP1B CHP2 CHST15 CHST2 CHST5 CHTF18 CIBAR1 CIDEC CILP CIMIP2C CIPC CIT CITED2 CITED4 CKAP2L CKAP5 CKB CKMT1A CKMT2 CKS2 CLCA1 CLCA4 CLDN1 CLDN23 CLDN5 CLDN7 CLDN8 CLEC10A CLEC2B CLEC3B CLEC4A CLGN CLIC5 CLIC6 CLIP4 CLMN CLPB CLRN3 CLU CMBL CMKLR1 CMSS1 CMTM8 CNGA1 CNKSR3 CNN1 CNN2 CNNM4 CNRIP1 COL1A1 COL6A2 COL8A2 COL9A3 COLEC12 COX17 COX7A1 COXFA4L3 CP CPA3 CPA6 CPE CPM CPNE1 CPNE5 CPNE7 CPNE8 CPQ CPT2 CPVL CRACD CRADD CRBN CREBRF CRHBP CRIP1 CRIPTO CRIPTO3 CRK CRYBA2 CSE1L CSF1R CTPS1 CTSD CTSE CTSF CTSG CTSS CTSV CTSZ CWH43 CXCL1 CXCL11 CXCL12 CXCL13 CXCL14 CXCL2 CXCL3 CXCL5 CXCL8 CXCR4 CXCR6 CYBRD1 CYP3A4 CYP3A7 CYP4X1 CYRIA CYSTM1 CYTH4 CYTIP DACH1 DACT2 DAO DAPL1 DARS1 DCAF4L2 DCLRE1B DCN DCUN1D5 DDIT4 DDX21 DDX27 DDX39A DDX60 DECR1 DEFA6 DEFB1 DEMA1 DENND2A DERL3 DES DGAT2 DHCR7 DHDH DHRS11 DHRS7 DHRS9 DHX37 DIAPH3 DISP2 DKC1 DLGAP5 DNAAF11 DNAI4 DNAJB4 DNAJC12 DNAJC2 DNALI1 DNASE1L3 DNMT3B DOCK6 DOK2 DORIP1 DPEP1 DPP4 DSC2 DSCAML1 DSCC1 DSG3 DTL DTYMK DUOX2 DUSP26 DUSP7 E2F1 E2F7 EAF2 EAPP ECH1 ECI2 ECM1 ECRG4 ECT2 EDARADD EDIL3 EDN2 EDN3 EFEMP1 EFTUD2 EGR1 EGR3 EIF3B EIF4EBP1 ELAPOR1 ELL3 EMD EMP3 ENC1 ENDOD1 ENGASE ENTPD5 ENTPD8 ENTREP2 EPB41L2 EPB41L3 EPHA2 EPHB2 EPHB3 EPHB4 EPHX2 EPHX4 ERCC6L EREG ERF ERICH5 ERLEC1 ERLN ETFA ETFDH ETHE1 ETS2 ETV4 EVA1A EVI2A EXO1 EXOSC4 EXOSC5 F12 F13A1 F2RL1 FABP1 FABP2 FABP6 FAM107B FAM110C FAM114A1 FAM120AOS FAM151A FAM156A FAM162A FAM162B FAM193B FAM216B FAM241B FAM3B FAM3C FAM3D FAM78A FAM86B2 FAM89A FANCA FANCG FANCI FAS FAT1 FBLN1 FBXO2 FBXO25 FBXO32 FBXO41 FBXO8 FCER1A FCGBP FCGRT FDCSP FEN1 FERMT3 FES FFAR4 FGF9 FGFBP1 FGGY FGL2 FJX1 FKBP10 FKBP1B FLI1 FMO4 FMO5 FMOD FMR1NB FNBP1 FNIP2 FOLR2 FOS FOXF2 FOXM1 FOXQ1 FPR3 FREM1 FRMD5 FRZB FSIP1 FUCA1 FUS FUT1 FXYD3 FXYD5 FYB1 FZD5 FZD8 GABARAP GABARAPL1 GABRE GAL GAL3ST1 GALM GALNT1 GALNT12 GALNT6 GALNT7 GALNT8 GASK1B GBP3 GBP5 GCG GCN1 GCNT3 GDF15 GDPD2 GDPD3 GDPD5 GEMIN5 GGTA1 GHITM GIMAP1 GIMAP4 GIMAP5 GIMAP6 GIMAP7 GIMAP8 GINS2 GLDN GLI1 GLIPR2 GLOD5 GLTP GLUL GLYATL1 GMFG GMPS GNA11 GNAI1 GNB1L GNE GNG11 GNG12 GNL3 GNPTAB GOLGA5 GOLGA6L10 GOLPH3L GON7 GP9 GPA33 GPCPD1 GPER1 GPNMB GPR18 GPR183 GPR34 GPRIN2 GPSM2 GPT GPT2 GRB10 GREM2 GRN GSKIP GSN GSTA1 GSTA2 GSTA5 GSTZ1 GTF2B GTF2IRD1 GTF3A GTPBP3 GTSE1 GUCA2A GUCA2B GYPC GZMA GZMB GZMK H1-2 H2AX HACD4 HAPLN1 HAUS6 HAVCR2 HBB HCFC2 HCK HCLS1 HDAC7 HDC HDGF HDGFL3 HDHD2 HEPACAM2 HERPUD1 HES5 HEY1 HGD HHLA2 HIGD1A HILPDA HJURP HKDC1 HLA-DMA HLA-DMB HLA-DPA1 HLA-DPB1 HLA-DQA1 HLA-DQA2 HLA-DQB1 HLA-DQB2 HLA-DRA HLA-DRB1 HLA-DRB3 HLA-DRB4 HLA-DRB5 HMBOX1 HMGA1 HMGCL HMGCS2 HMOX1 HNRNPA0 HOMER1 HOXB13 HOXB8 HOXD1 HPGD HPGDS HRCT1 HRK HSBP1L1 HSD11B2 HSD17B11 HSD17B2 HSD17B6 HSP90AB1 HSPA2 HSPD1 HSPH1 HUWE1 IARS1 ICAM3 ID2 ID3 IER3 IER3IP1 IER5L IFI30 IFIT1 IFIT2 IFITM1 IFITM2 IFITM3 IGF1 IGF2BP3 IGF2R IGFALS IGFBP6 IGFLR1 IGLL1 IGLL5 IGSF6 IGSF9 IL10RA IL10RB IL11 IL15 IL18 IL18RAP IL1R2 IL23A IL27 IL33 IL6R ILDR1 ILF3 IMPA1 IMPA2 IMPDH1 INCENP INHBA INO80C INSL5 INTS13 IQGAP2 IRAG2 IRF4 IRX5 ISCA2 ISG20 ISX ITGA2 ITGA6 ITGB2 ITGB4 ITGB7 ITLN1 ITM2A ITM2C ITPKA IVNS1ABP JAM2 JAML JCHAIN JOSD1 JUN KAT2A KAT2B KCNIP1 KCNJ14 KCNN4 KCNS3 KCTD12 KGD4 KHK KIAA1549 KIF11 KIF18B KIF20A KIF23 KIF2C KIF4A KIF5C KIFC1 KIT KLF4 KLF9 KLHDC2 KLHDC8B KLHL6 KLK1 KLK10 KLK6 KLK8 KLRB1 KLRC1 KLRC2 KLRC3 KLRC4 KLRD1 KLRK1 KPNA2 KRABD1 KRCC1 KRT12 KRT17 KRT20 KRT23 KRT6A KRT6B KRT6C KRT80 KRT81 LACTB LAG3 LAIR1 LAIR2 LAMP5 LAMTOR3 LAPTM5 LARGE1 LARGE2 LCN2 LCP1 LCP2 LDHD LEAP2 LEFTY1 LEMD1 LGALS1 LGALS2 LGALS4 LGALS7 LGALS9C LGALSL LGMN LGSN LIG1 LILRB2 LILRB3 LILRB5 LIMA1 LIMK1 LIPA LIPE LIPH LITAF LMBRD1 LMNB1 LMNB2 LMO2 LOC728392 LONP1 LRP8 LRRC10B LRRC19 LRRC2 LRRC25 LRRC31 LRRC36 LRRC75A LRRC8E LRRN2 LSP1 LST1 LTB LTK LUM LUZP2 LXN LY6E LY96 LYAR LYSET MACC1 MACIR MAD2L1 MAF MAFB MAGEH1 MALL MAN2B1 MAOA MAP3K10 MAP3K20 MARCKS MAT2B MATN2 MB MBIP MBOAT1 MBOAT2 MCM2 MCM3 MCM4 MCM6 MCM7 MCM8 MCOLN2 MDC1 MDFI MDFIC ME2 MED11 MED19 MEF2C MEI1 MEIS1 MELK MEP1A METRNL METTL1 MEX3A MFAP4 MFAP5 MFSD1 MFSD11 MFSD12 MFSD6L MGAT4A MGP MGST3 MIER1 MLPH MLXIPL MMP1 MMP10 MMP11 MMP28 MMP3 MMP7 MND1 MNDA MOB3B MOGAT2 MORC2 MORC4 MPC1 MPDU1 MPEG1 MPND MRGBP MRPS17 MS4A12 MS4A2 MS4A4A MS4A6A MS4A7 MS4A8 MSX1 MT-CO2 MT1A MT1B MT1E MT1F MT1G MT1H MT1M MT1X MT2A MTFR2 MTHFD1L MTHFD2 MTM1 MXI1 MYBBP1A MYBL2 MYC MYH11 MYL12A MYL6 MYL9 MYLK MYO1A MYO5A MYOM1 MYOT MYZAP MZB1 NAAA NANOS3 NANS NAT1 NAT10 NAT2 NBEA NCAPD3 NCAPG NCAPG2 NCAPH NCF1 NCF2 NCF4 NCK1 NCKAP1L NCOA4 NCOA7 NCOR2 NDN NDP NDRG2 NDUFA6 NDUFB1 NDUFB5 NDUFC1 NDUFV2 NEBL NEDD4L NEDD9 NEK2 NEU4 NEURL1 NEURL1B NEURL3 NFAT5 NFE2L3 NHEJ1 NHERF4 NIBAN1 NICOL1 NIPSNAP3A NKD1 NKD2 NKRF NLE1 NLRP7 NMB NME1 NMU NOB1 NOL6 NOLC1 NONO NOP16 NOP2 NOP56 NOP58 NOS2 NOSTRIN NOXO1 NPC2 NPL NPM3 NPRL3 NPTX2 NPY NPY1R NR2C2AP NR3C1 NR3C2 NSUN5 NT5DC2 NTN4 NUCLEOLIN NUDT1 NUDT6 NUF2 NUP205 NUPR1 NXPE1 NXPE2 NXPE4 NXT1 OAF OCEL1 ODAM ODC1 OLFM1 OPN3 OPTN ORC6 P2RX4 P2RY1 P2RY14 P2RY6 P2RY8 P3H2 PA2G4 PABPC1L PABPC3 PACSIN2 PACSIN3 PADI2 PAFAH1B3 PAFAH2 PAG1 PAICS PAK1IP1 PAM16 PAPSS2 PAQR8 PARM1 PARVG PAX6 PBLD PBX4 PCDH20 PCK1 PCSK1 PCSK9 PCTP PDAP1 PDCD11 PDCD2L PDCD4 PDCD5 PDE6A PDE8A PDLIM1 PDLIM3 PDRG1 PDZK1 PECAM1 PEX26 PF4 PFDN4 PFDN6 PFKFB3 PFKM PGAP4 PGCKA1 PGGHG PGM1 PHF19 PHGDH PHLDA1 PHLDA2 PHLPP2 PHYH PHYKPL PID1 PIEZO1 PIGR PIGZ PIK3R5 PILRB PINK1 PIP5K1B PITX2 PJA2 PKIB PKM PKMYT1 PLA2G10 PLA2G2A PLA2G7 PLAAT2 PLAAT4 PLAC8 PLAGL2 PLAT PLCB2 PLCD1 PLCD3 PLCE1 PLCG2 PLCL2 PLEK PLEKHB2 PLEKHG4 PLEKHN1 PLEKHO1 PLEKHO2 PLEKHS1 PLGRKT PLK1 PLN PLOD3 PLP1 PLPP1 PLS1 PLS3 PLSCR4 PLXDC2 PLXNA1 PM20D2 PMEPA1 PMM1 PMP22 PNLIPRP2 PNMA1 PNOC PNPLA3 PNRC2 POC1A PODXL POLA1 POLD1 POLD4 POLR1G POLR3GL POSTN POU2AF1 POU5F1 POU5F1B PPARGC1A PPAT PPIC PPIL1 PPM1F PPM1H PPP1CB PPP1R13L PPP1R14D PPP1R36 PPP2CB PPP2R3B PPP2R3C PPP6R1 PPRC1 PRAC1 PRADC1 PRAP1 PRC1 PRDX6 PREX1 PRKACB PRKAR2B PRKDC PROS1 PROSER1 PRPF19 PRPF40B PRR7 PRSS22 PRSS3 PSAT1 PSMC3IP PSTPIP1 PTCD1 PTEN PTGDR2 PTGS1 PTN PTP4A3 PTPN13 PTPRC PTPRH PTPRR PTRH1 PTRHD1 PTTG1 PTTG2 PUS1 PUS7 PXMP2 PYCR1 PYCR3 PYY R3HDM1 RAB27A RAB31 RAB36 RAB37 RAB42 RAB9A RACGAP1 RAD54B RAD54L RANBP1 RAP1A RAP1GAP RAPGEFL1 RARRES1 RARRES2 RASAL3 RASD1 RASGRP2 RASGRP3 RASSF2 RBKS RBM22 RBM28 RCAN1 RCAN2 RCBTB2 RCHY1 RCN1 RCSD1 RDH5 RDX RECQL4 REEP2 REG1A REG1B REG3A RELL1 RETREG1 RETSAT RFLNA RFTN1 RFX6 RGL1 RGL4 RGS1 RGS10 RGS13 RGS16 RGS18 RGS2 RHBDF2 RHBDL2 RHOC RHOH RILP RIMKLA RIN1 RIOK3 RIPK3 RMDN2 RNASE1 RNASE4 RNASEH2A RNASEL RND3 RNF112 RNF138 RNF150 RNF152 RNF186 RNF43 RNFT2 RNLS RPA4 RPL22L1 RPP40 RRAGC RRM2 RRP1 RRP12 RRP9 RRS1 RSAD2 RTEL1 RTKN RTN4 RUBCNL RUNDC3B S100A11 S100A2 S100A5 S100A8 S100A9 S100B S1PR4 SAA1 SAA2 SAA4 SACK1D SAFB SALL2 SALL4 SAMD13 SAMD9 SAMD9L SAMSN1 SAPCD1 SAPCD2 SARAF SBSPON SCARA5 SCD SCEL SCFD1 SCG2 SCG5 SCGB2A1 SCGN SCIN SCN4B SCNN1A SCNN1B SCP2 SCUBE2 SDCBP2 SDHA SDHD SDSL SEC11C SECTM1 SELENBP1 SELENOP SELENOS SERINC1 SERINC2 SERPINF1 SERPINH1 SERTAD4 SESTD1 SETBP1 SETD9 SFSWAP SGCA SGCE SGK1 SGK2 SGSM3 SHCBP1 SHMT2 SI SIDT2 SIGMAR1 SINHCAF SIPA1L2 SIRAL1 SKA3 SKIL SLAMF7 SLAMF8 SLC10A1 SLC12A2 SLC15A3 SLC16A9 SLC17A4 SLC19A1 SLC1A1 SLC22A3 SLC22A5 SLC25A20 SLC25A32 SLC26A2 SLC26A3 SLC27A5 SLC28A2 SLC29A1 SLC2A8 SLC30A10 SLC31A2 SLC35A1 SLC35A3 SLC35B3 SLC37A2 SLC39A5 SLC41A2 SLC44A1 SLC44A4 SLC45A4 SLC46A3 SLC49A3 SLC4A4 SLC51B SLC52A2 SLC5A1 SLC5A6 SLC60A1 SLC7A5 SLC9A9 SLCO1B3 SLCO2A1 SLCO4A1 SLFN11 SLITRK6 SLPI SMAD7 SMARCA4 SMARCC1 SMCO4 SMIM14 SMOX SMPD1 SMPD3 SMPDL3A SMPDL3B SNAI1 SNAPC4 SNRNP200 SNRPA SNRPN SNTB1 SNX2 SNX24 SNX6 SOAT1 SOCS2 SOCS3 SORD SOSTDC1 SOWAHD SOX4 SOX9 SP5 SPAG5 SPAG7 SPARCL1 SPATS2L SPC25 SPDEF SPECC1L SPIB SPINK2 SPINK5 SPMIP6 SPON1 SPPL2A SPRYD4 SQOR SRGN SRI SRM SRPX2 SSPN SST SSTR2 ST3GAL4 ST6GALNAC1 ST6GALNAC6 STAB1 STAP2 STC2 STK17B STMN2 STMN3 STRADB STX12 STX1A STYK1 SUCLG2 SULT1A1 SULT1A2 SULT1A4 SULT1B1 SULT2B1 SYNC SYNPO2 SYTL2 SYTL4 TACC3 TACSTD2 TAGLN TARP TASL TBC1D10C TBC1D16 TBC1D31 TBC1D9 TBX3 TCEA3 TCEAL3 TCEAL5 TCEAL6 TCEAL8 TCF21 TCF3 TCF4 TCF7 TCL1A TCN1 TCN2 TCOF1 TDP2 TEAD4 TEDC2 TEK TELO2 TENT5C TESC TEX10 TEX11 TEX12 TFCP2L1 TFRC TG TGFBI TGM2 THRB TICRR TIMP1 TIMP2 TINAG TINCR TIPE2 TKT TLR3 TLR7 TMBIM4 TMC5 TMCC3 TMCO1 TMED6 TMEM100 TMEM128 TMEM132A TMEM140 TMEM167B TMEM171 TMEM204 TMEM220 TMEM37 TMEM45B TMEM47 TMEM50A TMEM54 TMEM59 TMEM61 TMEM63A TMEM97 TMEM98 TMEM9B TMPRSS2 TMPRSS3 TMPRSS5 TMT1A TNFRSF10A TNFRSF10B TNFRSF12A TNFRSF17 TNFRSF6B TNFSF10 TNFSF12 TNFSF13B TNFSF14 TNNI3 TNNT1 TNS4 TOM1L2 TOP1MT TOP2A TP53I3 TP53INP1 TP53INP2 TPD52L1 TPK1 TPO TPRG1L TPSAB1 TPX2 TRAF3IP3 TRAF5 TRAIP TRAP1 TRAPPC9 TRAT1 TREM2 TRIB3 TRIM24 TRIM28 TRIM36 TRIP6 TRMT1 TROAP TRPM2 TRPM6 TRPV2 TRRAP TSPAN1 TSPAN11 TSPAN3 TSPAN31 TSPAN4 TSPAN5 TSPAN7 TSPAN8 TSPYL5 TST TSTD1 TTLL3 TTR TTYH3 TUBAL3 TUBB3 TUSC3 TVP23B TXLNG TXNDC15 TXNIP TYROBP UAP1 UBD UBE2C UBE2J1 UBE2S UBE2T UBL3 UGDH UGP2 UGT1A6 UGT1A8 UGT2B10 UGT2B11 UGT2B17 UGT2B7 UHRF1 UNC5B UNC5C UNC5CL UQCR10 URB2 UTP20 UTP4 VAMP5 VAMP8 VAPA VARS1 VAV1 VAV3 VCAM1 VEGFA VILL VIM VIP VIPR1 VLDLR VNN2 VPS18 VPS4B VSIG10 VSIG2 VSIG4 VSIR VSNL1 WDR18 WDR3 WDR33 WDR4 WDR43 WDR5 WDR7 WDR74 WDR77 WFDC2 WFS1 WLS WNT2B WNT3 WNT5B WSCD1 XCL1 XK XKRX XPO5 XPOT YIPF5 YPEL3 YTHDF1 ZAP70 ZBED3 ZC3HAV1L ZCCHC10 ZCCHC13 ZDHHC13 ZDHHC9 ZFTA ZFYVE21 ZFYVE28 ZG16 ZMYND19 ZNF239 ZNF350 ZNF415 ZNF503 ZNF511 ZNF575 ZNF593 ZNF598 ZNF613 ZNF655 ZNF671 ZNF684 ZNF692 ZNF831 ZNF91 ZNRF3 ZP3 ZSWIM7
